Paper: PMC12181959
Gene lists read by software from the paper's tables and supplementary files (Rummagene). Names were converted to human gene symbols, whatever the organism studied; row order is not kept.

Column: mmc1.pdf-2-Genes; mmc4.pdf-7-Genes
Genes (12): XBP1, GAPDH, ATF6, EIF2AK3, IRX1, IRX2, MAFA, PCSK2, PCSK1, GCG, MAFB, ARX

Column: mmc2.xlsx-Top_100_SC-Alpha-Unnamed_0
Genes (98): RPL24, TTR, RACK1, GNAS, PLD3, RPL13A, RPS13, MT-ATP6, RPS24, MT-CO3, RPL7A, CLU, TMSB4X, RPL13, RPS3A, ATP5F1E, RPL15, IGFBP2, RPS3, RPL9, MT-ND5, RPS27A, RPS15A, RPL5, ACTG1, GAPDH, RPL30, RPS9, H3-3A, ALDH1A1, RPS4X, RPS19, RPS6, RPL27A, RPS12, RPL23A, RPL39, RPL11, RPL14, FTH1, MT-CYB, CPE, INS, CRYBA2, RPL32, MYL6, HINT1, MT-CO1, RPS29, RPL28, RPL35A, RPL37A, RPS15, RPL6, TPT1, RPL8, RPL21, RPS5, RPL34, MT-ND1, EEF1A1, RPS23, RPL37, BTG1, FTL, RPL18, MT-ND2, RPL12, RPS27, RPL3, RPL36, RPS7, RPLP0, MT-CO2, RPSA, CHGA, SST, MT-ND3, RPL10, MT-ND4, RPS8, RPL18A, RPL41, CD63, RPS14, GCG, RPLP1, SERPINA1, RPS11, SPINK1, SERPINI1, PCSK1N, RPS2, RPL19, RPS28, SSR4, RPS18, FAU

Column: mmc2.xlsx-Top_100_HI-Alpha-Unnamed_0
Genes (97): RPL10, B2M, RPL14, RPS19, HLA-A, RPS14, RPL5, RPS24, RPS18, RPL23A, GCG, RPL37A, SPINT2, TPT1, MT-CO2, RPS27A, MT-ND1, RPL31, RPS8, EEF1A1, FTL, PCSK1N, MT-CYB, RPL18, RPS27, RPL34, GAPDH, TMSB4X, CLU, FTH1, RPS15A, RPL7A, RPS28, CD63, RPL13, RPS2, MYL6, RPS13, RPS6, RPS23, RPL19, RPL27A, RPL8, RPL12, TM4SF4, SCG5, RPS12, GNAS, RPL10A, MT-CO1, CRYBA2, RPL18A, RPS15, TTR, RPS7, CYSTM1, SERPINA1, RPLP2, MT-ND2, RPL35, RPL32, RPS5, RPL11, RPS17, RPL7, RPL6, RPL30, ALDH1A1, RPL15, RPLP0, RPL28, OAZ1, EIF1, RPL13A, RPS25, MT-CO3, RPLP1, RPL26, RPL24, RPL3, MT-ND4, RPS9, RPL36, RPL21, RPS3A, RPS3, SSR4, EEF1G, CHGB, SERF2, MIF, RPS4X, CD99, CPE, INS, RPL41, CHGA

Column: mmc2.xlsx-Shared_77_100-Unnamed_0; mmc2.xlsx-Shared_77_100-Unnamed_2
Genes (76): TMSB4X, MT-ND1, RPS6, RPL3, RPS24, CD63, RPS27A, RPL15, RPS5, TTR, CLU, INS, RPL30, MT-ND4, RPS13, MT-CYB, RPS23, ALDH1A1, RPL12, RPS28, RPS12, GAPDH, RPL18, RPL18A, RPL19, RPS27, FTL, RPS14, RPL32, CHGA, RPL34, SSR4, RPS4X, RPS15, SERPINA1, GNAS, RPL36, CPE, RPL13, RPL37A, RPL14, RPL28, RPS15A, EEF1A1, RPL21, RPS3A, RPL8, RPS8, CRYBA2, RPS19, RPS3, MT-CO1, PCSK1N, RPL27A, RPLP0, RPL5, RPLP1, MT-CO3, RPL6, FTH1, RPL23A, RPS7, RPS2, RPS9, GCG, RPS18, MT-ND2, MYL6, RPL24, RPL41, RPL13A, MT-CO2, TPT1, RPL10, RPL11, RPL7A

Column: mmc2.xlsx-Different_23_100-Unnamed_0
Genes (22): HINT1, SPINK1, RPL35A, ACTG1, MT-ND3, FAU, RPL39, RPS29, PLD3, MT-ATP6, SERPINI1, RPSA, RACK1, MT-ND5, ATP5F1E, H3-3A, RPL9, RPS11, RPL37, SST, IGFBP2, BTG1

Column: mmc2.xlsx-Different_23_100-Unnamed_2
Genes (21): SPINT2, B2M, OAZ1, HLA-A, RPL31, RPL26, RPL7, SERF2, EIF1, CYSTM1, CD99, RPS17, TM4SF4, RPLP2, MIF, EEF1G, RPL35, CHGB, SCG5, RPS25, RPL10A
